Gene lists read by software from the paper's tables and supplementary files (Rummagene). Names were converted to human gene symbols, whatever the organism studied; row order is not kept.

Genes (15): GNAS, RB1, FBXW7, CTNNB1, PIK3CA, BRCA2, PTEN, ESR1, ATM, APC, NF1, ARID1A, KRAS, FGFR2, MSH6
Column: ccr-24-2105_supplementary_data1_suppds1.pdf-2-Variant

Genes (6): PMS2, AR, FGFR2, CHEK2, NTRK2, KIT
Column: ccr-24-2105_supplementary_data1_suppds1.pdf-3-Genes

Genes (7): NF1, TP53, ROS1, EGFR, CDK4, APC, FGFR3
Column: ccr-24-2105_supplementary_data1_suppds1.pdf-3-Genes_1

Genes (11): GNAS, FBXW7, MET, MTOR, ALK, ATM, KIT, ESR1, CTNNB1, PIK3CA, FGFR1
Column: ccr-24-2105_supplementary_data1_suppds1.pdf-4-Genes

Genes (12): ROS1, ARID1A, TP53, CDK6, MSH6, AR, EZH2, MAPK1, PTEN, JAK3, GATA3, RAF1
Column: ccr-24-2105_supplementary_data1_suppds1.pdf-4-Genes_1

Genes (11): ARID1A, ARAF, KRAS, ESR1, GNAS, CDK12, PIK3CA, BRCA1, APC, NOTCH1, CDH1
Column: ccr-24-2105_supplementary_data1_suppds1.pdf-6-Genes

Genes (12): MTOR, ATM, AR, AKT1, CCNE1, CHEK2, TP53, GATA3, BRAF, FBXW7, EGFR, PTEN
Column: ccr-24-2105_supplementary_data1_suppds1.pdf-6-Genes_1

Genes (9): NTRK1, TERT, NF1, PDGFRA, RAF1, ROS1, RB1, RHOA, MYC
Column: ccr-24-2105_supplementary_data1_suppds1.pdf-7-MSH6

Genes (11): NOTCH1, TSC1, CDK12, NF1, AR, FGFR2, CHEK2, FANCA, PTEN, TP53, ATM
Column: ccr-24-2105_supplementary_data1_suppds1.pdf-8-Genes

Genes (12): BRCA1, RB1, BRCA2, FGFR1, CTNNB1, ERBB2, KRAS, ROS1, PIK3CA, HNF1A, APC, ARID1A
Column: ccr-24-2105_supplementary_data1_suppds1.pdf-8-Genes_1

Genes (27): MSH6, MSH2, CDKN2A, PDGFRA, MLH1, FBXW7, MAPK1, AKT1, MAP2K2, MYC, MET, KIT, VHL, PTPN11, CDK6, ESR1, BRAF, ALK, MTOR, EGFR, CCND1, RIT1, ARAF, CCNE1, GNAQ, NFE2L2, DDR2
Column: ccr-24-2105_supplementary_data1_suppds1.pdf-9-IDH1

Genes (5): RAF1, SMAD4, PALB2, NTRK1, STK11
Column: ccr-24-2105_supplementary_data1_suppds1.pdf-10-NRAS

Paper: PMC11647206
